Paper: PMC11802929
Gene lists read by software from the paper's tables and supplementary files (Rummagene). Names were converted to human gene symbols, whatever the organism studied; row order is not kept.

Column: 41467_2025_56659_MOESM3_ESM.xlsx-S_Data_5-Supplementary_Data_5_Filtered_DEGs_in_cells_assigned_to_PG3_compared_to_PG2_antigen
Genes (57): HLA-B VIM LY6E AOAH KLRC3 GIMAP7 STOM ITGB1 CD3D ACTB HLA-DQA1 NKG7 NUCB2 HLA-DPB1 KLRG1 NCOR2 PITPNC1 CD27 SELENOK CD7 CST7 RASSF1 RAB5IF HLA-DRB5 SLC75A1 ZNF683 THEMIS HLA-DQA2 PSMB10 SYTL3 IL32 TTC38 GZMK PDLIM1 ZNF331 TUBA4A ANXA1 ARPC5L HLA-DPA1 ZFP36L2 HLA-DRA STAT3 IL7R PRF1 CNN2 CD2 HLA-DRB1 SRRT CD160 TC2N CMC1 ZEB2 ITGA4 DNAJC15 EFHD2 CTSW CD52

Column: 41467_2025_56659_MOESM3_ESM.xlsx-S_Data_9-Supplementary_Data_9_DEGs_in_cells_in_HPhobic-High_compared_to_HPhobic-Low
Genes (256): RPL27A HCST BRD2 BTG2 SRSF11 C12orf75 VAMP5 TXNIP HCLS1 RPS16 MIDN ZFP36 GZMH CLIC1 YWHAB MAP3K8 ZEB2 FCGR3A SERTAD1 OAZ1 PLP2 MAP4K1 H3-3A RPL32 RPL34 C1orf21 ARF6 HLA-DRA RPL29 RPSA ARPC3 DOK2 RPS14 ITGAL TUBA4A RPS3A TRAPPC1 CLIC3 CD3D PRKCH RPL10 LDHB ACTB RPS12 RPL13A PPDPF TBX21 TUBB4B IDI1 TSPO RPL38 SH3BGRL3 PITPNC1 FOXP1 CD160 RPL19 MYL6 KLRC3 RGS1 FGFBP2 RPL10A RPS25 PYHIN1 IFNG STK10 NOSIP RPS6 ADGRG1 SYNE1 RASSF1 ITM2B HNRNPK RPL18A RPS8 MT2A RPS18 ARHGDIA IL7R ABHD17A C12orf57 RPL18 RHOH RPL5 NCOR2 UBE2A TIGIT SASH3 PDIA3 SUPT4H1 GAPDH RPL41 PPP1CA RAB37 HINT1 HLA-A RPL14 EIF1 RPL7A EFHD2 ATP6V1G1 CCL5 CLEC2B LAIR2 RPL39 RPS29 ITGB2 YWHAZ S1PR5 CAMK4 HLA-DPA1 NELL2 EIF3E CCR7 RAB5IF LDLRAP1 CD74 RPL11 OTUB1 CALR SERTAD3 NDUFB2 RPL28 MYL12B RPS4Y1 IDH2 ATP5MC3 JTB TUBA1A NHERF1 CALM3 TAGLN2 RPS4X THEMIS ARPC5L TCF7 KLRD1 RPS3 WAS HLA-DRB5 FLT3LG LITAF ANXA6 ARPC2 EEF1A1 PSME1 RPL36 GSTK1 CST7 LGALS1 FAU RPS13 RNF213 LDHA B2M DUSP2 TTC38 TMEM123 CD8A RGCC FGR RPS15A RPL7 RPL13 RPLP0 RPS15 ZNF331 RPS7 LAT2 RPS21 RPLP2 GZMK CMC1 OCIAD2 CD63 PDLIM1 MGAT4A RPL35 CEMIP2 ACTN4 RPL30 PPP2R5C GZMB TMSB10 SELL BTN3A2 MZT2B HSPA5 NDFIP1 RPL12 RPS24 RAC2 RPS28 HLA-DPB1 PLAAT4 SEPTIN6 ISG15 FLNA YBX1 STARD7 HLA-DRB1 KLF2 NAP1L1 SRGN CFLAR CISD3 KLRG1 PRF1 RPL9 RPS19 NKG7 SNRPB MBP SARAF ACTR3 RPS5 OSTF1 AP2M1 LCP2 PPP1R18 RPL24 CCL4 HLA-DQA1 LTB SYTL3 CD7 RPS23 FCRL6 ATP5F1E IFITM3 SUB1 CHCHD2 GSTP1 PFN1 IER2 PRELID1 SSBP4 SRRT HLA-DQA2 RPS27A CYBA CD27 ID2 CFL1 AOAH CTSW DBI PPP3CC RPL22 RPS27 CD99 TOX RPL35A PLEK WDR83OS EEF1B2 RACK1
